Paper: PMC10628203
Gene lists read by software from the paper's tables and supplementary files (Rummagene). Names were converted to human gene symbols, whatever the organism studied; row order is not kept.

Column: 41416_2023_2453_MOESM6_ESM.xlsx-Suppl_Table_S7-Gene
Caption: were designed using the website ‘Primer3’ (https://bioinfo.ut.ee/primer3/) [38] and ordered from Sigma-Aldrich (Supplementary Table **S1**)  Supplementary Tables S1–S9
Genes (188): ABRAXAS1 ACSS2 ADAM9 AKNA AKTIP ALDH3A2 ANAPC13 ANK2 ANKS6 ARHGEF12 ARID4A ARL8B ASB1 ATF6B ATG16L1 ATP11C B3GLCT BAHD1 BAIAP2L1 BBIP1 BLOC1S2 BNIP3L BTG3 C1RL C3orf38 CARNMT1 CASP6 CCDC88A CCP110 CDKN1B CENPQ CEP89 CHMP3 CHMP7 CIPC CLDN3 CLSTN3 CNOT6 COL4A2 COPG2 CPOX CRTC2 CSAD CXCL2 CYTH3 DAZAP2 DMKN DMTN DRAM2 E2F2 ELP1 ENO2 EPG5 EPM2AIP1 EZH1 FAM20A FAM219B FBXO36 FECH FER GADD45B GALNT3 GINM1 GPSM2 GTPBP10 HECTD2 HIPK3 HPS5 IGDCC3 IRF9 ITPRID2 JMJD6 JMY KANK2 KCTD20 KDM1B KIF16B KLF7 KLHL21 KLHL24 KLHL42 KMT2E KMT5B KREMEN1 L3MBTL2 LAMC2 LAMP3 LARP7 LCOR LGALS8 LRATD2 LYPD6 LZTFL1 MAML1 MANEAL MANSC1 MAP9 MEGF9 MICB MICU1 MOB1A MPC1 MRPL22 MTHFR MVK MYO18A NAMPT NAPEPLD NCBP3 NCR3LG1 NDUFAF3 NETO2 NSMF NSUN7 NUDCD2 OAZ2 OGFRL1 OTX1 PDP1 PFKFB2 PGRMC2 PHACTR4 PHC3 PKN2 PLAC8 PLEKHF2 PON2 PPP1R1C PPP2R2D PRIM2 PRRG4 PURB RAB11FIP3 RAB8B RANBP10 RBL2 RBMS2 RCAN3 RNF14 RNH1 RPAP2 RPS6KA3 RSBN1 RSBN1L SASH1 SCLT1 SECISBP2L SELENON SESN2 SHTN1 SLC12A7 SLC48A1 SMAP2 SNX16 SPRYD3 ST6GALNAC6 STPG1 STXBP4 SYNGR1 TADA2A TCF19 TERF2IP TIGAR TMEM14A TMEM237 TMEM242 TMEM267 TMEM59 TMEM65 TNFAIP1 TNFRSF10B TOM1L1 TRABD TRIP11 TRMT13 TSPAN33 USP6NL UTRN WDFY2 WDR91 YEATS2 ZBTB10 ZMYM2 ZNF22 ZNF337 ZNF547 ZNF799 ZNF800
